Paper: PMC6349212
Source: Rummagene, which extracts columns of genes from supplementary tables. Genes are given as human symbols even where the study used another organism, and not in the table's order.

Column: JCMM-23-898-s004.docx-0-Gene_Symbol
Caption: studies and archived in public resources, five phosSNPs significant for OP were identified (Table **S2**)  Click here for additional data file
Genes (5): GPATCH1 HROB IBSP IDUA LRP5
